Paper: PMC6153340
Gene lists read by software from the paper's tables and supplementary files (Rummagene). Names were converted to human gene symbols, whatever the organism studied; row order is not kept.

Column: Table_3.XLSX-GO_analysis_miRNA_targets-Unnamed_1
Caption: Data quality was checked with FastQC and reads were processed with cutadapt (v**1**)  Click here for additional data file
Genes (17): TRIM71, IGF2BP1, NR6A1, RC3H2, SLC35D2, ARHGAP28, HAND1, OSBPL11, YOD1, FIGN, PRKAR2A, PRTG, BACH1, LIN28B, COL3A1, ARID3B, MAP4K3
